Paper: PMC11919848
Source: Rummagene, which extracts columns of genes from supplementary tables. Genes are given as human symbols even where the study used another organism, and not in the table's order.

Column: fphys-16-1547661.nxml-TABLE_2-Gene_name
Genes (23): DES, SDC1, PDGFRB, TNNT2, EEF2, TGFB1, BGN, ACTA2, COL1A1, MMP9, DCN, TIMP2, SDC4, TUBB1, TLR4, TPM2, SDC2, MMP2, SDC3, LOX, LUM, TUBA1A, COL3A1
